Paper: PMC12552495
Gene lists read by software from the paper's tables and supplementary files (Rummagene). Names were converted to human gene symbols, whatever the organism studied; row order is not kept.

Column: 41419_2025_Article_8084.nxml-Table_1-id
Genes (10): CHD1L, DAXX, HIRA, KDM4D, KDM5C, MLLT11, PRDM14, PRMT6, SETD1B, SETDB1

Column: 41419_2025_Article_8084.nxml-Table_2-Ensembl_Gene_ID; 41419_2025_Article_8084.nxml-Table_2-Gene_name
Genes (179): ABHD15, ABHD8, ACD, ACTA2, AMPD2, ANKLE1, ARL6IP6, ARMC6, ATG4D, AURKB, BACE1, BATF3, BOK, BRME1, BUB1, BZW2, CAMK1G, CAMK2N2, CASP7, CCND3, CDC45, CDC6, CDCA5, CDH1, CDIPT, CDT1, CENPI, CENPP, CHAF1B, CHPT1, CHST14, CHSY1, CLDND1, CLN6, CLSPN, COMMD4, CPM, CRYZ, CYB5B, DDI2, DIAPH1, DNHD1, DOK3, DONSON, DSCC1, DSN1, E2F1, E2F2, E2F8, EBF4, EFNA2, EFNA3, EGFR, EIF4A3, EIF5A2, ENTREP3, ERFE, FAM111B, FAM20B, FANCA, FANCD2, FANCE, GATA4, GGCT, GINS2, GPR137C, GRPEL1, GTSE1, H2AC14, H2BC17, HIPK2, HMCES, HROB, IMPA2, IPO13, IRF5, JPH1, KBTBD4, KIAA2013, LAMTOR4, LETM2, LPCAT4, LRRC20, LRRC3, LRRC8B, LYN, LYPD6, MAP2K3, MCM10, MCM6, MCM7, MED4, MICALL1, MPP1, MRPS11, MSI1, NMB, NPTX2, NRM, NT5M, NUDT21, OAS3, OPN3, ORC1, PA2G4, PCLAF, PCNA, PCYT1B, PDE3B, PEF1, PEX6, PGAP2, PIGQ, PIGX, PKMYT1, POP5, PPM1E, PRKRA, PROM1, PTGR3, PYCR1, PYCR3, RAB40B, RAB5C, RADIL, RANGAP1, RCE1, RECQL4, REEP2, RIBC2, RPS28, RSKR, RSPO4, RUSC1, S1PR2, SAC3D1, SCAMP5, SELENBP1, SEMA4F, SETDB1, SHMT1, SIMC1, SKA3, SLC12A8, SLC25A13, SLC33A2, SLC35A4, SLC41A2, SLC5A4, SLC68A1, SLC71A2, SLC7A2, SMG6, TACO1, TAF7L, TCF19, TEX261, TICRR, TMCO6, TMEM230, TMEM50A, TMEM97, TNFAIP1, TPGS2, TPRA1, TPRG1L, TRAPPC6A, TRPC1, TRPV4, UBE2T, UHRF1, UNG, VEPH1, WDR36, WNT10B, XKR5, ZC4H2, ZNF724, ZNF853
